Paper: PMC13755328 (part 2 of 3)
Gene lists read by software from the paper's tables and supplementary files (Rummagene). Names were converted to human gene symbols, whatever the organism studied; row order is not kept.

Column: Table5.xlsx-overlapped_targets_MTX_disease-Unnamed_1
Genes (2453): VCL, KIFAP3, NR1D1, FAF2, CDKN1A, ASS1, PTPRG, MAP2K4, HMMR, NEK6, ARHGDIB, CCDC40, CLPX, CEP350, ILDR2, NFE2L1, PKNOX2, PTMA, CAV2, HBB, ZC2HC1A, OXGR1, ADAR, NMB, CES2, NRP1, PNPLA4, GLDC, BSG, F7, GPR183, NUP42, CYP27A1, CSF1R, NCOA3, TAF5, UNC119, ADRB2, WDR3, APBA1, KLHL21, HDAC1, PLEKHA5, FCGR2A, ANAPC1, SULT2A1, RC3H1, RSAD2, TMC6, OR5D16, DDX5, ANGPT1, MAPKAPK2, BMAL1, PRMT1, PITPNA, KPNA2, AHI1, GSTA1, CLDN23, CRYL1, ATP5MJ, AURKA, OSBPL5, CLDN4, HERC1, ENOSF1, MSLN, ATP8B3, EDNRB, IFITM3, ANXA11, COX6A1, DUSP3, ANLN, RUFY2, CACNA1C, NCOA5, PDE4B, FUT7, GGA3, PRIM1, SLC37A4, TSHZ2, TNFSF10, TCP1, RRAS, PXN, PLA2G2A, FBXO41, FZD2, DNAJC6, HCAR2, SERPINA5, WNT5A, RERE, ZNHIT2, SNRPB, ATIC, CUZD1, AKT1, TSC2, SP7, BAG6, CCDC152, STON2, MCL1, TNFSF15, PTH2R, IL1B, KIF2C, DDIT4, SESN3, NET1, NRAS, ATG4B, SLC27A1, AHCTF1, HDAC8, DDA1, FXYD4, AMIGO2, CD74, PRDX1, BCL2, CFL2, PRKAA2, UPP1, MGAT2, MAP3K14, CKAP4, IGFBP3, SCD5, DLAT, RUNX2, GRN, FGF20, COMT, ABCB1, HS6ST3, TFCP2, IL12RB1, ATP1B4, ZNF286A, F5, GIMAP1, TM4SF20, NFE2L2, ARID5B, PYCR3, BLOC1S4, HLA-DRA, TTL, CA9, CLCF1, MMP3, SLC19A2, HSH2D, FAT3, CHORDC1, LRTOMT, NFYA, GGT1, CDH4, CDKN3, F13A1, COL8A1, NOL6, NF2, GTPBP2, TACC2, LY6E, CLK4, CDC34, PNRC2, RAB11FIP2, HTRA2, MTMR7, DRAM1, MARCKS, ADHFE1, VEGFC, CDK1, CFAP68, HCK, CEBPE, PCDH7, SLC26A3, QDPR, LANCL2, SLCO1B3, PPFIBP1, SPC24, TCFL5, ZNF282, USP3, PKP2, HOXC10, LGALS4, NOG, FOXN3, NR1I3, NCF4, H1-3, TGFBR2, XRCC5, MYL1, PIK3C3, PLXNA2, TNFSF9, NOCT, GNAI2, AHCY, FMO3, ZBTB48, KCNE4, CYP4A11, TNIP1, CTH, NVL, OCRL, OAT, TIMM17A, PLK2, SIM1, SPG7, F3, TNFRSF25, PROK2, TENM1, ELANE, MAPK11, KPNA3, PRDX2, BCOR, NUP88, CRNN, ARHGAP24, UPB1, RNGTT, GPSM2, SMC4, LAMB3, COL5A2, CPS1, SELP, TYROBP, ADORA3, CD58, TPD52L2, DDX27, PYCARD, HRH1, CST1, SKI, CDC14B, OSBPL2, TLR1, RBMS2, SLC9A8, RPS2, MTAP, FUS, RCAN1, PDK4, WDR1, HSPA1A, TEX261, ZYX, RHOU, HIF1A, LSM3, ABCC3, COL5A3, H2BC3, AGPAT3, FTH1, GPC3, FAR1, B3GNT3, IL13, VAV3, HS1BP3, CD302, SRSF1, UGT1A4, PSMA2, IGFBP7, MIP, TNFAIP2, UBE2W, MAP1LC3B, SELENOP, PRPH, HDAC4, MEAK7, BAZ1A, GPX3, CPT1A, ZNF614, DHX33, TPSB2, TRABD, PPIL4, EPSTI1, ID3, PHYH, INHBA, IMPA2, CYCS, KIRREL2, ZSWIM4, STAR, PSMD12, SLC22A8, ADAMTS4, CTNNA1, WAPL, RELT, MSMO1, GNE, PGAM1, NPM1, SMIM12, ABCA1, LTBR, FTSJ3, GALE, CXCL10, RBM27, TMEFF1, CYP4F3, GLS, PMS1, GLB1, GPX2, TGFBI, ANO2, EPX, SLC47A1, SMS, GCSAML, NOLC1, LSM14B, PCYT1B, STK33, CDH8, FGFR2, NSG1, S1PR1, CASP2, NFKBIE, SPMIP9, PPAT, AVPR1A, ENO2, XBP1, FGF7, PPP3CC, ERICH5, FSTL1, NR4A2, KDM6B, PPARD, H3C1, GUCY1B1, PPP4R2, TTR, SF3B1, TP53INP1, HSD17B4, SLC38A4, AP3S1, DDIT3, DHX15, PTCHD4, IFIH1, ACADVL, KRT25, PRTN3, KCNK1, PHF12, GCA, CD2, PPARGC1A, RHPN2, AHSG, LEF1, LIN52, ARHGDIA, GNA11, HSP90AA1, PBK, UBE2J2, FBXW4, FHOD3, RHOV, ST3GAL1, GZMA, DKK1, STRADA, NR1I2, LIAS, GHSR, IL10RA, MPZL1, TBC1D25, TUBB6, FOXE3, PLSCR1, CXCL11, PROC, HSF2, CDKL2, ZMYND11, IFI35, HTRA1, NDUFAF1, EED, PXMP4, GAD1, LXN, OPRM1, ME2, CD14, NR1H4, KDM4B, ABCC5, SMPD3, SLC27A6, WDR18, CDK12, TGFB2, EIF2B5, CDK6, OGN, VIT, PPP2R5C, AMPD1, AIMP2, HPCAL4, MXD1, GALNT4, CHRD, HLA-A, FZD3, IGFBP5, DHFR, FSTL5, PLTP, GLP1R, SPG11, PHKA2, CCL4, XAF1, F11, TMEM120B, DBI, SCN1B, TJP1, CASP7, ITPKA, ODC1, CFHR5, CAV1, PLA2G4A, PPP1R15A, PNLIPRP2, VPS53, PARVB, SUPT3H, GCH1, MMACHC, AVP, LAT, RNF114, SEC31B, SLC37A1, ALG14, VIPR1, SRR, TET1, PTPN12, ITSN2, GAPVD1, PRPF3, NRDE2, VDR, RPS6KB1, ALAS1, U2AF1, GPT, HSPA4, ERN1, RHOA, MLLT10, MLX, MELK, FAM89B, SEC24D, SCARF2, LRRC17, OGFR, PKHD1, GSTM1, YBX3, NPR1, MTHFD1, POU4F1, MRPL48, ACER2, GON7, ITGA3, SLCO2B1, OSBPL8, RALGPS2, POLR1H, SPTLC2, TNFAIP3, PF4, GPM6B, CCNE2, CARF, GCSH, CCNB2, CST3, NAMPT, ADCY7, DMXL2, GJA3, STYXL1, SEMA4A, CSNK2A2, MAP3K9, DOK6, SLC16A6, LGI3, PLAGL1, SERPINE1, ZHX3, TPI1, SRPRA, ITPR3, SNX19, PIM1, PROSER2, EPHA2, LTA4H, SKAP1, MMP13, SPON2, SMAD2, CD24, THNSL1, STK38, PPID, ANKUB1, GEMIN4, RBL1, NR3C1, CYP19A1, ITGB2, KCNC3, FSHB, CD68, TYMS, NLRP3, TNPO2, HPRT1, TAFA2, LHX1, SEMG1, ENPP2, RNF125, BRD2, KDM3A, RGS7, STAT4, CLSPN, CST6, SLC34A2, WDR26, SIRT3, RBM10, MAT1A, TRPV6, SLAIN2, MPO, AKIRIN1, CWC25, ITPA, G6PD, TOP2A, SPHK1, SLAMF7, LZTFL1, BHLHE40, CCBE1, HMGCS1, ZFP14, ISG20, PEX11A, ELP4, LCP2, CCN2, NAT1, HOXB8, DES, CD274, PLA1A, SPRR4, RPL26, GART, PLN, PRPS2, SLC51A, SERTAD1, LAGE3, SLC7A11, DTX4, SP3, SLC39A11, COX6B2, ZFHX4, LILRB3, PSME3, ATP2C2, CD99, ANKH, ZNF585B, ASB6, PRR11, UBQLN2, MUCL1, CNOT3, SH3TC2, H4C11, FGF8, GSTO1, PTGIS, KDM7A, ESPN, BTG2, ACP3, HMX2, PAPOLA, ITGB1, CCK, IFI6, RMP64, SH2D2A, NPTN, HOXB9, RWDD3, NRG4, MCM10, SYT1, SRM, LTB4R, TBL1XR1, PKD2L2, CASP3, TRAF3, STYK1, AP5S1, TYMP, CCR2, RIOK2, CSF1, CXCL2, ANKRD16, EGR4, KITLG, UCP2, FAM111B, MFAP4, TPCN1, IRAK1, PDK1, CA14, PREX2, EXOC7, SIRT1, PISD, RBM26, ACHE, MS4A2, HDAC3, SULF1, ZNF317, LMO1, SULT1A1, TKTL1, TRPM6, FIP1L1, TRAIP, DDX10, SOD3, SIKE1, MAP2K6, CLN3, CFAP46, TMEM131, DNASE1, CLSTN1, GPD2, F2RL1, FBXO38, ZNF10, NPY2R, SESN2, CASP9, KDM2A, POLR1B, MTR, HLA-DPB1, RTKN2, PBRM1, ADGRE2, SH3D19, ENTPD8, POLR1C, KIF23, ARHGAP11A, CAP2, ISG15, GADD45B, SULT1C2, GRK2, SNX17, LRP2, HERC6, ELL, DIPK1B, NGFR, ECHS1, NECTIN2, ITIH4, IL21R, CD48, GSK3B, DGAT2, TXNRD1, SIGMAR1, ACOT1, RAN, CA7, ARNT, ENO1, HPGD, CALM3, DCX, CBLB, ITPR1, BMP2K, PTGS2, DPPA4, NFKB2, ETHE1, HFM1, TOM1, TXNRD2, TNFRSF10A, PCDHGC3, LGR5, PLAU, VCAM1, CLDN9, SH3GLB2, IFNB1, ALPP, TAB2, HBA1, CDK2, SPART, SYNJ2, ABCG4, YTHDF2, RELB, ANG, H3-3A, CNKSR2, SERF2, LRP6, PPIF, ATG4A, TUBB2A, PHKB, FKBP1A, VANGL2, PROS1, CCN4, ZSCAN12, TAOK2, SCNN1A, FASLG, PPP2CB, PUDP, PCYOX1, NOTCH3, ARHGAP5, BAK1, NFIX, BRIP1, MATN2, DBN1, ARFIP1, KLHDC10, TGFB1, CLIP2, COPG1, TMEM176B, AXIN2, FLNB, PTPN11, CNST, PLCXD2, CR1, AOX1, SLC12A1, APLP1, RIGI, ABHD2, PSMC5, VTCN1, F12, RGS2, EVL, CD93, PPARG, EGR1, CDK5RAP2, LRRN3, XAB2, INS, HSPG2, PLSCR4, TCHP, CUL9, LMNA, CTRL, ELOVL3, SQSTM1, HOXB3, SELE, DUSP1, FRMD8, TFIP11, FGFR1, TBX5, IFITM1, NKD2, SERPINB1, SIRT2, SFSWAP, ARG2, HDGFL3, EZH2, IL22RA1, NUP50, MPP1, MAGED1, MDM2, SLFN13, KRT8, PIK3C2B, ZC3H12A, ATG12, IL1RN, LAMA2, CEP41, PLIN2, MTHFR, NPHP1, BCL2L12, MTHFD2, CRNKL1, KLRK1, RAB40C, HCRT, PBX2, MTHFD1L, FAM181B, TBL1Y, NIPAL4, CAT, EEF1A1, PACC1, SMAD6, GPR37L1, SLC25A28, EDN1, MDGA2, BPGM, JUN, SLC16A10, FANCD2, SDS, PI15, ENPP1, BST2, USP15, TOP1, NRG1, MSTO1, SEZ6, RSAD1, NOD1, DENND2D, GRB2, IGHMBP2, MIEF1, TIGAR, CDC25B, DLC1, AMACR, TNFRSF10C, AMPD2, IL2RG, ARHGAP10, CYLD, MOG, FAM117A, GDF10, IDH3A, UCK2, IL4R, SLC27A2, KLF13, ATXN1, PSMB2, MAP4K4, KLK1, PITPNM2, IGSF3, HNRNPAB, TP53, AREG, PIGV, EIF5A, PSMD9, TLR2, KIF20A, P4HB, ATP2A2, C5AR1, WNT10B, BAD, FADS1, ASPM, ADORA2A, NCOA6, HSPA8, DYNC1LI2, NDUFS8, ANKRD10, ACAA1, SAMD4A, CA1, SLC12A7, RAC1, IL1R2, BIK, NPPB, VLDLR, SLC39A8, RFFL, KCNQ2, B4GALT1, ELOA, PQBP1, ADCYAP1, PPP3CA, TRIM7, MEGF9, PDE4D, DPP4, SFRP1, CORT, VEGFA, CDC42SE1, TRPM5, ATP1A1, MKI67, IL4, PRKCE, WFIKKN2, LITAF, CHERP, SYS1, ZCCHC8, DGAT1, RGS1, DCN, PNLIP, ENO3, ACSL6, FOXG1, KIF9, DPYSL3, PCMTD1, TNC, FOXC1, ADAM8, PDGFB, ANPEP, IHH, CENPF, FGF19, PODN, SLC38A10, ATG16L2, PRKCD, CHRNE, FCER1G, AOC1, NUCLEOLIN, SDC1, KNG1, IRF6, MUC6, BMP2, EPO, CCNG1, PCOLCE, GAB1, MAPK8, LPAR1, MT-CO2, MX2, SLC39A10, SMTN, TSPAN4, MTIF3, CASP1, CYP2C19, IRAK4, AHR, PHF6, CACNG8, RUSF1, CHFR, ALKBH1, BAG3, MAP2K3, PSMB8, APLN, POLR1E, PNPLA2, LCN2, PMAIP1, NCOR2, H3-3B, RBFOX3, HSPB8, NCOA2, TNFSF14, PDLIM2, PLCXD1, MAP2K2, SHOX2, IFNGR1, POLR3E, ZKSCAN3, SLC25A1, GADD45G, DAPK3, GGH, CLN8, CXCR2, PRUNE2, ZRSR2, CSF3, ST6GALNAC6, MXRA5, ASL, ACOT4, MOV10, ADIPOR2, EGFL6, H2BC9, TNFRSF1A, FOLR1, CD83, ELF1, KCTD10, SMARCB1, IL6R, CXCL12, ABCA3, HILPDA, USP22, LIG1, ACKR3, ARG1, COL4A4, CSF3R, MAP3K7, ANKRD22, LIPC, UQCR11, SIRPA, UXT, TNFRSF21, HMGB1, TNFAIP8, HMGCR, STAT1, KIF11, PCDHGA9, ALDH1A1, STYX, SLC22A13, PSEN1, PFKFB3, LMO4, TDRD3, RALGAPB, COX4I1, SRP19, REPIN1, RAMP2, WRNIP1, SENP5, MYL12B, IL12A, HSPB1, TTF2, SHB, ANKRD34A, LIMD2, MMP15, ACTG1, TACC3, PTPRC, PSMB9, AFG2A, TRIM28, KIRREL1, ATP23, FBXW7, LIX1, CFLAR, HIF3A, CPSF1, CGA, CHST7, PRDM2, CCN1, PTPN22, FOS, PTK7, NXN, ACSS2, ACSL4, FCN2, GALR3, HACL1, HMCN2, CHEK1, CHD6, ELFN1, PABPC4, CBX2, PIN1, ABCB4, PTPN21, KDM5C, SPON1, CD86, UTP4, EPAS1, CCL3, EFEMP1, IFI44L, NAT2, CXCL3, FLRT2, MEX3B, IL6, GATA3, CYP26A1, SLCO1A2, FZD4, FANCB, PRPF6, RASGRP2, TMEM97, ALDOA, CASR, TLN1, RPS6KA3, OCLN, FMO2, FER, ICOSLG, PARPBP, RANBP1, NCK1, HMOX1, ENTPD7, YRDC, GCN1, HSD17B1, CASP8, IMPDH1, IL17RB, IKZF4, PLPP3, KRT23, ABHD1, GLYATL1, PPARA, ATF2, MMP12, RSPH4A, CDC25A, TNFRSF12A, TXNIP, SLC12A4, RB1, KRT18, IL2RA, THBS1, E2F8, FOXJ3, LMNB1, VASN, HNRNPUL2, B4GALT3, LPIN1, KCMF1, PARD3B, SBNO2, MST1R, ITGB4, CD37, APTX, SELL, IGF2BP2, ITGAL, RBM8A, MED28, HSPA5, CD8A, RAP2A, MUC2, CHRNA5, DYRK3, ECH1, BCL2A1, COXFA4L2, ZNF175, PRELP, MOBP, COL1A1, ALPI, CCNA2, ZFAND2A, CAMK2D, S100A11, STAT3, TEK, SLC35A4, ZNF44, OGDH, PLD3, KNL1, MMP9, NFATC3, ACE, CENPI, PLAC8, MAK, ABCC2, CLDN1, SIK3, HADHA, NOL3, RORA, NOS1, NUP58, HAUS4, UCP1, LDHA, SERP2, FFAR1, GRIN3B, TNFSF4, CARHSP1, MMP16, CPN1, TAS1R1, FOSB, GIMAP2, NOC2L, VNN1, ABCB5, TAF12, H2BC14, C8A, SF3B3, SMAD7, RPS6KA4, C8B, EVI5, UMPS, RASL11B, KALRN, HPR, DOK4, SLC5A6, CALM2, ZNF639, GCLC, DOC2A, SUCLG2, SLBP, DDX28, B3GAT2, GCG, SPIN2A, VAPB, ST6GALNAC5, FASN, MPHOSPH6, SNX18, MAPK1, PLXNB1, COL6A1, GABRD, CYP2C9, KLHDC7B, THAP11, C3, RFC4, TOB1, JPT2, MYBBP1A, SDF4, PCSK4, CD79A, AQP2, CEACAM5, IKZF2, SKP2, IFITM2, FAM43A, COL4A3, MTRR, TCP11L2, MAD2L1BP, CDS1, ZNF93, GRIK2, ADM, FGF1, SPTAN1, APBB1, UNK, KLRD1, PTPRF, FGF12, SEMA7A, SEMA3A, ATG16L1, ZNF543, CORO1A, AKAP7, PHGDH, IL18RAP, PCNA, NEIL3, MTNR1B, KIF18B, PRC1, NFIL3, UCN3, DDAH1, GREM2, KIAA1549, HDAC6, CDC20, COL15A1, TAFA5, RGS13, NAALAD2, TOR2A, TRIB1, ACACB, PEX7, CGN, IL1A, PECR, FAM171A1, PDE4A, PFAS, GSR, ASF1B, ARRB1, ADGRE5, EMC10, CASP8AP2, GNG3, NGEF, PRKAR1B, KATNIP, DLL1, RABEP1, PLEKHJ1, FOXO1, ARMCX3, TGIF2, CTLA4, TMC4, MED15, PDLIM7, CTSS, XPNPEP2, RSPO4, IFI44, PNMA6A, MET, SRI, ECE2, TNFRSF11A, RAP2B, POSTN, CISH, PTPN18, MRPL22, CCL21, PAK6, HADHB, RADX, PNMA2, SERINC3, MAP3K8, TMEM259, GREB1L, QSOX2, CYP3A4, VN1R1, MLIP, SPC25, BMP1, TRERF1, CADM1, ADD1, ANKRD6, ATP2B4, LPAR2, ASNS, TYRO3, CACYBP, PPP1R3C, UBE3C, TNFSF11, KLF2, FGD4, DCAF1, HIBCH, EHHADH, DHODH, MMP7, JAK3, DNAJB9, MAOB, TNFRSF10B, ACADM, RFTN1, SERPINB4, FBLN5, CXCR4, ESRRA, BCHE, ABCC4, MIPOL1, APP, MCPH1, COG8, ZNF711, ERCC6L, DHRS2, BID, GBP1, SETD6, TICAM1, MEF2C, SCD, PTPN2, CD81, MNX1, PPIA, ABCG2, OTUD1, TRAF1, DFFB, TNXB, FOXK2, ZFP2, TEF, TMEM74, MID1IP1, EPB41L3, KRAS, AKAIN1, ITGA9, S100P, ALOX12, JAG1, KDELR1, CTNND1, CXCL9, CAMK2G, NDP, CCRL2, GRIN2C, COG3, PCDHB15, ISLR, HPSE, ENDOG, VDAC3, WDFY3, PHF8, S1PR2, NSUN3, IL17A, NDUFS5, PLAT, ACO2, GPBAR1, CHP1, ATP5F1D, F2, RAB1A, FMO5, PHF10, SPP1, NHLRC1, NMRK2, UGT1A8, ATF3, FKBP5, SULT1E1, LCK, ZNF35, CKMT1B, EPHB4, GPRC5A, MTMR2, MTNAP1, SYT5, SLC26A2, OIP5, PDCD7, PERP, ACVR1B, VIM, LSAMP, RORB, ALAS2, HSPA1B, INVS, AP1G1, SLCO2A1, DNMBP, PRL, P4HTM, NCAPG2, KCNMA1, NHERF2, EYA3, IL10, KRIT1, SLC3A2, ADCY3, PCDHGA3, TCN2, BUB3, UNG, RELA, BCL6, ACOX1, PLK1, MMP10, FIGN, IL2RB, SLC19A1, SEMA3B, NDUFA10, MYO6, CYP1A2, HLA-DRB4, UPK3A, CXCL1, LHB, AP3D1, RBMX2, OSR1, BCL3, SEMA4D, ZNF407, GPR4, PKHD1L1, STS, BIVM, MRPL4, SLCO1B1, CCL11, FCGR2B, GNG11, ACAA2, MAGEA6, INSIG2, ITGA1, PDE7B, ARGLU1, ITGA5, MCF2L2, SLC6A9, ATF7IP, UBXN1, CTSG, NUAK2, ADRB1, ZEB1, SLC46A1, CA2, PSTPIP2, IRAG1, JARID2, ZNF638, G3BP1, PPIH, KCNK9, ACLY, RABEP2, MAOA, KIF15, COLEC12, HES1, AOC3, YDJC, AR, INSR, VIL1, CYP17A1, CDKAL1, DCAF12L2, TOR1A, TACSTD2, P4HA1, SLC22A6, FMOD, GSTM4, ANKRD44, SBSPON, HSP90B1, SLC9A9, KLKB1, EIF4A1, SLC31A2, SYTL5, CDKN1B, NEIL2, CACNA1A, GABRP, ADAT1, CFHR1, ATF6B, SUCNR1, E2F3, MCF2L, EFHD2, C1QB, DIS3L, GAREM2, ANTKMT, ADIPOR1, AIFM2, TUBD1, APAF1, USP18, MTOR, IGFBP6, DNAJB5, ZNF587B, MAPK9, CA4, SHROOM4, CCL13, TFAP2A, SOD2, UGCG, UBA1, RNASET2, MAPK7, S100A4, PRDM1, OBP2B, IFNAR2, ST8SIA2, HNRNPL, HMGB2, CENPK, PALLD, CREB1, CNOT7, OLFM1, ERGIC1, CRYBA1, DNAJB1, WNK4, CDCA8, ADAMTS5, TTC29, PLA2G1B, RASGRP1, RPS19, CYB561, CHKA, STAT6, MYB, TPTE2, KEAP1, SULT4A1, ARID1A, CCNE1, DUOXA2, IL3, UGT1A1, CHST15, FAS, PCK1, MICOS13, SORBS3, PTPRJ, RND3, GSTA2, IGFBP4, PLK4, ADORA2B, CNDP1, SLC7A3, ATM, CCL19, SORT1, AMN, MX1, ZNF438, CASZ1, CABYR, MKNK1, CNR1, PARP1, FABP1, SERPINB8, MAPK14, KIF4A, RAE1, FRMD5, CLGN, TP53I3, BIRC3, WDR59, NINL, CNTN6, GABRA5, HMGCS2, KPNB1, HNRNPH1, CD27, HIGD1A, INPP4A, SNTG2, OR6A2, CALN1, KSR1, DGCR6, B3GNT9, GADD45A, PER1, PRKAA1, POLDIP3, CDK4, SEL1L, ITK, MYBL2, MICB, PLA2G4B, DUT, ENC1, SERPINE2, DUSP14, HS6ST2, SLC22A7, ITGA2B, VPS13D, FKBP4, SYTL3, CPT1B, DMRT1, CCDC171, NRXN1, SKA2, CASP6, FST, ANTXR1, PLA2G4C, HMCN1, TBKBP1, ID1, CD151, PKP1, COL1A2, SLC20A1, SLC13A2, ALB, ERH, ETV4, MME, GTPBP4, GEM, LRFN3, SLC2A2, NUP54, CEP104, PDGFA, CCND2, ERCC8, PCLAF, CLDN7, CYP7A1, FOLR2, AQP3, CEACAM1, SPAG5, GSN, DUSP2, ABCD1, SRC, CREB3L2, SPRY4, DRAP1, PDE4C, FHL5, PCBP1, IRF4, AUH, TNRC6A, UBD, RPL21, FADS2, MFGE8, NGF, GCNT1, RPL3, GATA5, GPAM, USP2, SPNS2, SIRAL2, PIK3R1, MAPK10, MALT1, IL32, NOS2, GLP2R, SMC1A, C2CD3, MAGEA12, SFTPB, ASGR2, TMIE, TK1, KIF14, NOS3, FA2H, TOMM40, CREM, GCK, SHCBP1L, PAK2, ABCC11, TLN2, ADGRE1, GRIN2A, NUP62CL, EMC1, TRADD, TMPRSS4, LSG1, PRNP, RAD51AP1, MAPK3, ZNF79, VHL, ORC4, DNAJC5, CERS5, RARRES1, IL18, HSPD1, CIZ1, TEX9, CXCL14, CD47, IL15RA, ORM1, SYCP3, VAV2, CCDC71L, CLTB, PRELID3B, SFN, DOCK6, EPRS1, ADAT3, RFC3, ESYT1, PPAN, TNFRSF11B, DUSP4, LTF, CSF2RB, CCL20, CFAP44, CD4, CRP, BTRC, PRR14L, IL11, EREG, MYCT1, ERMP1, QTMAN, ZNF747, MAT2A, IL2, CLEC4G, RRM2B, RBAK, BECN1, FGF3, DNMT3A, NKAIN4, MT1A, AJAP1, RRP12, VSTM4, NUDT21, MKRN2, NARS2, C1QBP, CD1D, SOD1, CREB3, AP1S3, EHD4, USH1C, ASB12, NSD1, TLR3, MBD1, TRIP13, NELFA, BRCA1, RAD1, PTPRA, KBTBD8, THRSP, RAB20, TCF12, CSRP3, STAT5A, P2RX2, ASB7, PATZ1, POLR1G, MICAL3, ATP6V0D2, SLC25A44, ADA, C5, CD55, MYC, PRKAB2, ANAPC7, NUSAP1, PIWIL2, ZZEF1, BMPER, SPATS2L, PER3, PRR5L, TNF, ALOX15, POLR2A, GRB10, PMF1, KDM6A, SLC17A6, CELF3, TUBA1A, IDO1, UGT1A6, ZMYM3, TRIM13, GJA4, CNNM4, DUSP10, ABCA2, DCP2, LIMD1, VPS13B, PPRC1, TCF21, UBE2C, GINS2, MLXIP, TNFRSF9, AGMO, POTEF, RTN2, CIT, POR, CPEB2, TLL2, CDH1, ATG4D, STX16, TES, REM2, SERPINH1, RHOJ, IL7R, LIN7A, UBXN4, GAMT, DDAH2, ZNF827, GPBP1, PCYT1A, TJP3, DEPDC1, MAP7, CELSR1, PELI3, HIBADH, RPLP1, MARF1, SOCS3, E2F1, SLC52A2, RRM2, MYL12A, NPTXR, LEP, DAB2, NECTIN4, PRKCA, C9, BNIP3, BCS1L, HGS, LSP1, SERPINB5, ZKSCAN8, ADM5, WDR44, SORCS3, WNT16, CD36, SLC2A3, AKAP9, IFNG, CES3, ALOX5, RGS4, NAA30, PADI6, LILRB1, ASIC2, SLC8B1, RPS6, CD163L1, CYP11A1, SEC23B, ZNF410, POF1B, SHCBP1, ITGA4, FNBP1, RIN3, CD247, HDAC10, MED13L, POLE2, SNX25, ST3GAL5, RP2, FOXRED2, PLPP1, BTBD3, GGNBP2, SUN1, CD3D, CSTA, DIAPH3, ZXDA, IL33R, DMGDH, UGT1A9, FEM1A, IKBKG, NID1, ZNF189, GOT1, NID2, PHACTR2, CCKBR, BMP4, RUMY4, TNRC6B, AKR1C4, LIF, GRK4, ZAR1, SYT2, ALDH2, NLRC5, PLA2G12A, KCNK7, OGFOD1, ITGB8, PHF7, OTX1, PTBP1, STOML3, PES1, GRWD1, RXRG, HLA-G, H1-5, UBE2I, SLC4A1, TNP1, NUDT16, CSTF2T, MMP8, RNF19B, DLGAP5, PYCR2, SOX1, ZNF584, ATF5, APOF, PARP2, HOXA11, PI3, ARL6IP4, IL13RA2, ITM2A, SMO, MYD88, CYP4V2, UHRF1, FOLH1, CCDC82, BGLAP, KLK15, RIPK2, PTCH1, ADAM22, RIMS2, MNS1, ABCC1, SEPTIN4, ALPL, MS4A1, CGREF1, SLC7A8, ADI1, RAMP1, CCL5, ACTR2, NBL1, NPC1L1, NFKB1, NFAT5, CEBPB, TAF4B, RACGAP1, ZNF580, PGM5, CASP10, LUM, BTBD9, ANGPT2, ITGA6, CDC37, KIFC1, OPRK1, NPPA, CHCHD2, WDR45, ATP1B2, CXCL8, SLC39A6, HNRNPC, AIP, TRIM24, SMAD4, MTM1, LY6D, TLR4, NBPF1, TPMT, PRKAG2, TPSAB1, BBC3, RPH3AL, CALR, PTPN6, SGO2, EZR, CTNNB1, ABCF2, VWA5A, PSAP, GNAT1, TGFA, H1-10, HSD17B2, STAP1, GSDME, AGT, MECR, IRF1, MCM3AP, KRR1, PGR, RAB30, FABP4, TBX6, RASGRP3, MAP3K6, DLL4, TGS1, TLE1, TMEM106C, FOXM1, IMPDH2, CEP57, TRMT1, ERBB2, OAZ3, MINDY1, TBPL2, BUB1, GPT2, RHOF, SHMT1, CASP12, NQO1, ADAMTS7, HNF4A, IPO11, HABP4, RAB43, ICAM1, RPL37, MIS18A, FBLN1, SLC16A3, MCM6, PON1, ARHGAP1, KAT2B, HNRNPD, AADAC, CD19, STK10, MBP, ENKUR, SLC10A1, MMP2, TMEM71, CD38, REPS1, FYB1, BAX, KHDRBS3, SUGP2, AGTRAP, PPP1R1B, TCEA2, CCL8, CASD1, APOD, WDR76, TRIB3, MYO1E, LY96, OXCT1, BCL2L1, MAP2, SOHLH1, ERBB3, PICK1, KLHL10, H2AX, GPR35, CCNB1, PTHLH, MMP1, CCL2, SP110, THBD, IER2, CARS1, NCAPH, PLP2, POGLUT3, MAGIX, ADGRL2, HSD11B1, S100A9, CSNK2A1, MYBPH, NUDT3, ANKRA2, SCAND1, TCTA, LPO, UVSSA, EGFR, TAGLN, GFAP, GFER, IFIT3, IRF5, SPHK2, CDC25C, TMEM107, FGF16, SGCE, DDX21, FN1, PLPPR4, MCTP2, SERPINB9, FRYL, MCTS1, GRIK3, MAFB, CTSL, ATG10, NIFK, ERP29, RPL23A, MTPAP, IL23A, DNAJA1, MED16, ACTR1A, LAMC1, TYK2, HAPLN2, MYCL, TIMP3, FPR2, TFPI2, OAS1, FGA, MORF4L2, PTPN1, NBR1, IFI27, FRA10AC1, LOXL2, HSD3B1, TEC, SAA4, PER2, LBP, AIM2, ABCD3, WNT2B, PNPLA3, PROCR, BUB1B, CDK2AP2, ZNF519, IL16, EFNB1, RBMS1, KLHL3, KLK6, PDCD11, SRPK2, MBD3, AGO4, HCCS, PHF23, FKBP8, FSCN1, SKA3, CPPED1, ZBTB43, IL13RA1, CAMKK2, GPX1, CHRDL2, MNT, PTEN, KISS1, ANGEL2, DGKH, SAT1, ADIRF, CD28, GGCX, NR4A3, ATL2, MGAT5, OGA, TESK1, UGT1A10, SLC35A2, JCHAIN, SMCR8, RNF150, SH3BGRL3, PIDD1, COL3A1, CCND1, ARSD, HHEX, SNAP29, COX6B1, CRCP, KRT82, NDC80, ZNF233, HERPUD1, ACTA2, FNDC10, PRKCB, NCOA4, ATG2B
